Source: Rummagene, which extracts columns of genes from supplementary tables. Genes are given as human symbols even where the study used another organism, and not in the table's order.

Genes (6): MSH5, BAG6, PRB3, GPANK1, CLIC1, C6orf47
Column: entropy-20-00240.nxml--Model
Caption: univariate random variables, X0,X1,Y has three vertices and three possible edges, as described in **Table 1**  Graphical models and independences for the probability distribution of Z. The vertices for random variables, X0,X1,Y are denoted by 0,1,2, respectively. Edges are denoted by pairs of vertices, such as (1,2). In the column of independences, for example, 1⊥⊥2|0 indicates that X1 and Y are conditionally independent given X0 (based on [13], p. 61)G1G2G3G4G5G6G7G8

Paper: PMC7512755
